Source: Rummagene, which extracts columns of genes from supplementary tables. Genes are given as human symbols even where the study used another organism, and not in the table's order.

Genes (14): RPS13, RPS24, RPS26, RPS15, RPS25, RPS16, RPS17, RPS5, RPS19, PSMD1, RPS21, RPS20, RPS18, RPS23
Column: polymers-12-02709.nxml--Sample
Caption: and the complete design matrix and response values of adhesion strength are given in **Table 5**  Design matrix and response value for the adhesion testS1S2S3S4S5S6S7S8S9S10S11S12S13S14S15S16S17S18S19S20S21S22S23S24S25S26

Paper: PMC7697585
